Paper: PMC9397669
Source: Rummagene, which extracts columns of genes from supplementary tables. Genes are given as human symbols even where the study used another organism, and not in the table's order.

Column: fresc-03-889577.nxml--Unnamed_0
Caption: muscles were analyzed. The levels of lesion ranged from C3 to C8 AIS A–D (**Table 1**)  Distribution of the neurological level of injury and ASIA impairment scale for the patient cohort studiedNLIC3C4C5C6C7C8
Genes (5): C3 C4A C5 C6 C7
